Gene lists read by software from the paper's tables and supplementary files (Rummagene). Names were converted to human gene symbols, whatever the organism studied; row order is not kept.

Genes (6): CES1 MAOB SULT2A1 UGT1A1 UGT1A3 XDH
Column: 41467_2026_76936_MOESM1_ESM.pdf-9-EExxpprersessiosnioIDn_SH_IDSH_6_AOX1_MAOA

Genes (9): CCL2 CCL3 CCL4 CCL5 CRP CXCL1 CXCL10 CXCL5 IL6
Column: 41467_2026_76936_MOESM1_ESM.pdf-17-Donor

Genes (53): ABCB1 ABCB11 ABCB4 ABCC2 ABCG2 AFP ALB ALDH1A1 ALDH2 AOX1 ARG1 ASGR1 ASS1 C3 C4A C4B CES1 CES2 CPS1 CYP1A2 CYP2A6 CYP2B6 CYP2C19 CYP2C8 CYP2C9 CYP2D6 CYP2E1 CYP2J2 CYP3A4 F10 F2 F7 FGA FGG FMO1 FMO3 HNF4A MAOA MAOB OTC SERPINA1 SLC10A1 SLC22A1 SLCO1B1 SLCO1B3 SULT1A1 SULT2A1 TF TTR UGT1A1 UGT1A3 UGT2B7 XDH
Column: 41467_2026_76936_MOESM4_ESM.xlsx-Figure_2b-Gene

Genes (265): ABCB1 ABCC2 ABCG2 ACE2 ACTN4 ADAM12 ADAM15 ADRB1 ADRB2 AGR2 AGT ALDOB AMPH ANXA5 AOC1 APAF1 APCS ATXN2 AURKA AZGP1 BARX1 BBS1 BCAN BCL2L10 BDKRB2 BIRC3 BMX BST2 BTK C8G CALCA CASP9 CBR1 CCN4 CCND1 CCND2 CD14 CD177 CD248 CD40 CD7 CD8A CDK4 CDKN1B CEACAM1 CEACAM5 CEACAM6 CHCHD2 CHGB CHP2 CITED4 CNTN1 COL17A1 COL1A2 COL3A1 COL6A3 COL8A1 COP1 CPT1A CRLF2 CRP CXCL11 CXCL12 CXCL13 CXCR3 CYB5A CYP1A2 CYP2A6 CYP2C19 CYP2C8 CYP2C9 CYP2E1 CYP3A4 CYP4A11 CYP4F2 DAO DCN DDR1 DIABLO DNMT3A DNMT3L DPP4 EFEMP2 EGF EIF4E2 EIF4EBP3 ESRRG ETV4 ETV5 EVA1A FABP4 FAP FBN1 FBN2 FGF1 FGF19 FGF2 FGFBP1 FGFR1 FGFR3 FGFR4 FOLH1 FOSL1 GABARAPL2 GADD45A GATA2 GDA GHRL H2AC1 H2BC1 HAND1 HAND2 HLA-A HLA-G HNF4A HOXB6 HSPG2 HTATIP2 HTR1A HTR1D IFI27 IFIT2 IFIT3 IGF1 IGF2 IGFBP1 IGFBP3 IL1B IL1R1 IL33R IL6 IRAK4 JUNB KCNMA1 KCNMB2 KDR KLKB1 KNG1 KRT20 KRT5 LAMA2 LAMA4 LAMC3 LCK LCN2 LGALS1 LGALS3BP LIMCH1 LMO2 LMO4 LRP1 LRRC32 LTBR LUM LY96 MATN2 MAVS MBL2 ME1 MED1 MED31 MEP1B MFAP5 MGLL MME MMP2 MMP9 MUC2 MYCN MYD88 NCOA1 NEFM NFIB NFIC NHERF1 NID2 NMI NPAS2 NPPA NPR3 NPTX1 NPTX2 NR0B1 NR0B2 NR4A2 NR5A2 PAWR PCK1 PDGFB PIM1 PLAAT4 PLAT PLCG2 POR PPARGC1B PRKCI PSMB9 PTGER2 PTGES PTH1R PTN PTPRC RB1 RBAK-RBAKDN REG1A REG3A REN RIPK1 RNF186 RORC RXRA RXRG S100A8 SAT1 SDC1 SECTM1 SH3BP5 SH3GL2 SHBG SLA SLC25A47 SLC27A2 SLC6A1 SLC6A3 SLC6A4 SLC9A2 SNCA SNCG SPI1 SQSTM1 SRGN SRXN1 STC2 STX1A SULT1A1 SYNM TAC1 TCF21 TEK TFAP2A TGFB1 TIMP2 TIMP4 TINAGL1 TLR4 TLX3 TNFRSF11A TNFSF9 TNR TPPP TRAF1 TRAF2 TRAF3 TRAF5 TRIM55 TSLP TUBA4A UBE2D2 UCHL1 UGT1A4 UGT1A6 UGT2B17 USP2 VDR WT1
Column: 41467_2026_76936_MOESM4_ESM.xlsx-Figure_2e_Network-name

Genes (47): ACLY ACO1 ACO2 ATP4A ATP6V0A1 ATP6V0A4 ATP6V0D2 ATP6V1B1 COX6B2 COXFA4L2 CS DLAT DLD DLST FH IDH1 IDH2 IDH3A IDH3B IDH3G MDH1 MDH2 MT-CO1 MT-CYB MT-ND1 MT-ND2 MT-ND3 MT-ND4 MT-ND4L MT-ND5 MT-ND6 OGDH OGDHL PC PCK1 PCK2 PDHA1 PDHA2 PDHB SDHA SDHB SDHC SDHD SUCLA2 SUCLG1 SUCLG2 TCIRG1
Column: 41467_2026_76936_MOESM4_ESM.xlsx-Figure_4a-Gene

Genes (42): ACAA1 ACAA2 ACADL ACADM ACADS ACADSB ACADVL ACAT1 ACAT2 ACOX1 ACOX3 ACSL1 ACSL3 ACSL4 ACSL5 ACSL6 ADH1A ADH1B ADH1C ADH4 ADH5 ADH6 ADH7 ALDH1B1 ALDH2 ALDH3A2 ALDH7A1 ALDH9A1 CPT1A CPT1B CPT1C CPT2 CYP4A11 CYP4A22 ECHS1 ECI1 ECI2 EHHADH GCDH HADH HADHA HADHB
Column: 41467_2026_76936_MOESM4_ESM.xlsx-Figure_4b-Gene

Genes (10): AMACR BAAT CYP27A1 CYP7A1 CYP7B1 CYP8B1 HSD3B7 NR1H4 SLC10A1 SLC27A5
Column: 41467_2026_76936_MOESM4_ESM.xlsx-Supplementary_Fig9-Gene

Genes (27): APOM ARG1 ASGR1 CEBPA CPS1 CYP1A2 CYP2A6 CYP2C19 CYP2C8 CYP3A4 FAH FAM177A1 FBP1 G6PC1 GLUD1 GLUL GSN GSS GSTA2 HAL HMGCS1 HNF4A PCK1 PNPLA3 S100A10 SULT2A1 TDO2
Column: 41467_2026_76936_MOESM4_ESM.xlsx-Supplementary_Fig11-Unnamed_0

Genes (8): CCL3 CCL4 CCL5 CRP CXCL1 CXCL10 CXCL5 IL6
Column: 41467_2026_76936_MOESM4_ESM.xlsx-Supplementary_Fig16g-CCL2; 41467_2026_76936_MOESM4_ESM.xlsx-Supplementary_Fig16i-CCL2

Paper: PMC13590590
